Paper: PMC11532768
Gene lists read by software from the paper's tables and supplementary files (Rummagene). Names were converted to human gene symbols, whatever the organism studied; row order is not kept.

Column: main.nxml-Table_1-Gene
Genes (10): IRF1, RARB, GTF3A, IFIT5, IRF7, BASP1, STAT1, GAPDH, CSRP3, ATF3

Column: main.nxml-Table_2-Gene_name
Genes (56): USP18, MYH9, CSRP3, MSH2, H2AX, NUSAP1, NUCKS1, LY6E, SUB1, NAP1L1, IRF7, C1QBP, MACROH2A2, ACSL5, CMTR1, ZC3HAV1, ANXA6, ACTN2, LIMD2, IFIH1, EIF2AK2, RARB, IRF1, DTX3L, TNNC1, MOV10, ZFP36L2, TXNL1, STAT1, KLHL31, H2AZ2, RGCC, MYPN, BIN1, MACROH2A1, CTDSPL, PARP9, SMYD1, CASP7, NMI, BNIP2, PCNA, TNNC2, EEF1A2, STAT2, ATF3, TMOD1, TOR1AIP2, ANKRD1, PFKP, REL, OASL, RELB, MSH6, APPL2, RBM43
